Gene lists read by software from the paper's tables and supplementary files (Rummagene). Names were converted to human gene symbols, whatever the organism studied; row order is not kept.

Genes (47): ACTRT3, KCNU1, PET117, CD300A, MOCS2, FCF1, DSEL, CLDN11, PCDHA9, MCPH1, ACRBP, CMC4, LCE1F, ANKLE2, TOM1L1, CCDC15, TMCO5A, PEBP4, KCNK13, NDUFA2, EDIL3, ZC3H18, NCOA4, NXN, CCDC149, TMEFF2, CSPG5, CCN1, OLIG3, ISCU, TAS2R14, HEMGN, PUS3, HIPK4, GRID2IP, MINDY1, PLPPR3, INKA2, HES7, PRSS55, RAD50, PPIAL4F, KLHL21, CMAS, PTAR1, AGPS, EMC7
Column: NIHMS629713-supplement-Supllementary_information_2.xlsx-S_Table_6-Copy_Number-Unnamed_162
Caption: matched normal material from 230 previously untreated lung adenocarcinoma patients who provided informed consent (**Supplementary Table 1**)

Genes (44): CUX2, ESCO1, ARPP21, UQCRQ, SPATA22, TMEM167B, MFRP, CDYL2, UBIAD1, TMPRSS5, IDO2, TMC6, MIS12, PPP1R3B, SLC35E2B, CERT1, ASH1L, KIF27, ZNF420, TXLNB, KIF20A, PRMT8, CLEC4A, ZSCAN29, CCDC177, TMEM129, TOB1, SLC25A16, RIMBP2, PRKRA, CDCA2, DENND1C, RDH11, SPSB2, OXTR, IL12RB2, SH3BP4, C8orf74, ZFYVE16, LCE2A, MSH3, NDUFS4, ERCC6L2, PAK6
Column: NIHMS629713-supplement-Supllementary_information_2.xlsx-S_Table_6-Copy_Number-Unnamed_163
Caption: matched normal material from 230 previously untreated lung adenocarcinoma patients who provided informed consent (**Supplementary Table 1**)

Genes (48): CCR9, LCE2C, TXNDC17, TMEM129, DACT2, RAD50, ZNF565, LENEP, OSBPL1A, CRACR2A, METTL16, JAM3, SERPINA10, STK16, ZBTB40, ALYREF, TTBK2, PUS3, NEUROG1, ZNF556, DTWD1, PADI1, TNFRSF9, C14orf132, DDX42, BARX1, P2RY1, HEBP1, LHFPL2, AFF4, PPIAL4E, MSX2, PNMA6A, KCNE4, SHOC2, LRCH3, TMEM170A, KRTAP20-4, OLFML3, PARP11, ZMAT4, ATP6V0A2, LGI3, WASHC4, R3HCC1, MATR3, FAM114A1, ESCO2
Column: NIHMS629713-supplement-Supllementary_information_2.xlsx-S_Table_6-Copy_Number-Unnamed_164
Caption: matched normal material from 230 previously untreated lung adenocarcinoma patients who provided informed consent (**Supplementary Table 1**)

Genes (47): CDAN1, SPATA31A6, RNF122, DDX24, MFRP, PMS2, ADAM12, KRTAP22-2, HTRA4, CORO1C, TSLIG3C, SLC35B1, SLC38A8, GOLT1B, FBXO16, TMEM88, GLRX5, ANO2, C6orf118, PLA2G2E, DEFB105A, LCE2D, KIF20A, HAUS1, NGEF, SLC50A1, RERG, KNL1, MED13L, NPM1, LRRC8E, PHF23, MTRR, SLC25A12, FAM114A1, DIMT1, BCO2, INPP5B, MRFAP1, MFN2, APBB3, PAK2, RNF20, CEP19, USP19, PJA2, PPM1E
Column: NIHMS629713-supplement-Supllementary_information_2.xlsx-S_Table_6-Copy_Number-Unnamed_165
Caption: matched normal material from 230 previously untreated lung adenocarcinoma patients who provided informed consent (**Supplementary Table 1**)

Genes (43): POTEB, DDX46, PLCZ1, KRTAP21-3, DCAF7, KLHL27, ARSG, NSA2, GFM1, CDC42SE1, SAT2, THRAP3, NPR3, ZNF239, COX16, KPLCE, ZFP90, ADAM32, OR2S2, TLCD3A, SLC45A1, MGAT4C, KLF7, CNTN3, JAM3, NUDT18, DEFB106A, ZDHHC17, AVEN, CAPN12, MRFAP1, LCE3A, SLC38A3, MYO10, SLC27A6, LHFPL2, AMIGO1, ADCK1, TMPRSS13, HSFX1, FERRY3, ALPK2, STRC
Column: NIHMS629713-supplement-Supllementary_information_2.xlsx-S_Table_6-Copy_Number-Unnamed_166
Caption: matched normal material from 230 previously untreated lung adenocarcinoma patients who provided informed consent (**Supplementary Table 1**)

Genes (42): SIRT4, SPATA31D4, UBXN6, PCCB, ATP6V1D, ATP10A, LGI3, PTPRU, NAIP, YARS2, CYB561D2, FZD8, ABCB11, CTC1, SMYD4, LOXHD1, WDR27, LCE3B, KIRREL3, LMLN, POLR3G, DOCK5, TIGAR, ELAPOR1, DEFB107A, SNX24, BCO2, CWC27, TDRP, DPY19L3, SLC23A1, HP1BP3, UBQLN4, TMEM63C, FBXW8, JAK1, TADA2B, SLC22A31, GMNC, CALCOCO2, MOB4, FMN1
Column: NIHMS629713-supplement-Supllementary_information_2.xlsx-S_Table_6-Copy_Number-Unnamed_167
Caption: matched normal material from 230 previously untreated lung adenocarcinoma patients who provided informed consent (**Supplementary Table 1**)

Genes (43): NDUFA2, CELA2B, TMPRSS13, IQGAP2, APBB3, OTUD7B, ABCA10, NDEL1, TMEM115, B3GALT1, TADA2B, LOC100533997, LPAR5, LGALS16, ERICH1, GBA2, GJD2, IL34, OR4F17, PTBP2, OXCT1, KLHL6, GALNT16, SRA1, GGA3, UTF1, INO80C, ABCB9, OTUD7A, HSPB8, PNKD, DERA, CELA3A, JUN, EVL, DMGDH, PCYT1A, CNTROB, BUD13, LCE3C, SHPRH, CAPZA3, HTRA3
Column: NIHMS629713-supplement-Supllementary_information_2.xlsx-S_Table_6-Copy_Number-Unnamed_168
Caption: matched normal material from 230 previously untreated lung adenocarcinoma patients who provided informed consent (**Supplementary Table 1**)

Genes (43): KCNA2, RPP14, SLC71A1, PDHB, RAB25, CUL2, UNC79, NBPF10, TMED7, HCAR1, TMED6, IRAK4, PITPNM3, GSKIP, SPATA31D1, KIRREL3, ADAM23, PAM, DEFB130A, JMJD6, HTRA3, ZNF703, AICDA, ZNF593, SPRED1, NSA2, WASF2, ABCA9, ISCU, EDIL3, SEC24A, SNED1, CLEC6A, LCE3E, NDUFS4, VWA5B2, ZNF462, STARD9, TTC39C, C1QTNF7, TMEM25, ACSBG2, TTC9B
Column: NIHMS629713-supplement-Supllementary_information_2.xlsx-S_Table_6-Copy_Number-Unnamed_169
Caption: matched normal material from 230 previously untreated lung adenocarcinoma patients who provided informed consent (**Supplementary Table 1**)

Genes (42): SPATS2L, ADAMTS10, CYB5D1, VPS18, BRD8, FAM107A, NEIL2, ING4, DIPK1C, RPUSD4, NDUFS6, PFKFB4, TMEM41A, ABCA8, ISOC1, C12orf57, RIMBP2, KCNA3, CERT1, PCDH1, TTI2, BUD13, RBM15, PGLYRP4, MECR, CINP, ANGPTL7, PARG, UTP20, RIMKLB, C8orf48, ZNF599, EMC6, MRFAP1L1, BEGAIN, NAA35, PGBD4, POLR3G, EXOC7, OCM, C1QTNF7, NRP2
Column: NIHMS629713-supplement-Supllementary_information_2.xlsx-S_Table_6-Copy_Number-Unnamed_170
Caption: matched normal material from 230 previously untreated lung adenocarcinoma patients who provided informed consent (**Supplementary Table 1**)

Genes (42): TCERG1, MRFAP1L1, NDST2, RHBG, ZNF596, BORCS5, ASB2, ATP6V0A2, FAM187B, GIGYF2, TMEM25, PCDHGC3, C9orf153, ABCA6, RILP, KCNA10, RAB11FIP1, PFN2, SAR1B, HNRNPR, PPP4R4, RAD50, SLC28A3, MAPDA, DDX47, CLNK, FYRD1, PSMA8, OVCA2, ABHD17A, FAM234B, SQOR, C2CD4D, MRTO4, NEUROG1, TMEM44, WDR6, MRPL42, BAIAP2, IQGAP2, CFLAR, DCLRE1B
Column: NIHMS629713-supplement-Supllementary_information_2.xlsx-S_Table_6-Copy_Number-Unnamed_171
Caption: matched normal material from 230 previously untreated lung adenocarcinoma patients who provided informed consent (**Supplementary Table 1**)

Genes (40): ZFPM1, KCNC4, PROSER3, ABCA5, SERPINI1, SIX4, IFT81, TEKT1, CORO1C, SEC24A, IPO11, YTHDF2, CLNK, SLC43A2, ATP8B2, HNRNPA0, DOHH, ZNF410, EXD1, PCSK1, RSPH10B2, REEP4, CLEC7A, NPM1, MRPL51, RPUSD4, ZNF106, PRR18, WDR77, KIF20A, UBASH3B, SRRM1, ATP5PD, STARD6, PER2, POLR1E, ARAP2, TMEM52B, IFT54, RASSF1
Column: NIHMS629713-supplement-Supllementary_information_2.xlsx-S_Table_6-Copy_Number-Unnamed_172
Caption: matched normal material from 230 previously untreated lung adenocarcinoma patients who provided informed consent (**Supplementary Table 1**)

Genes (43): FYRD1, MGAT4C, CNKSR1, MICU3, KCTD2, OCIAD2, NPR3, BRD8, CCDC9B, XKR6, STMN4, SMN1, CAMK2N2, CLEC1B, LHFPL2, WNK1, IPPK, ARAP2, CCDC59, HASPIN, KCND3, HOXB13, PADI3, NISCH, CYB5D2, RFX7, NGB, CDKL3, DIXDC1, EPS8L3, ZFYVE1, CDK5R2, ABCA12, ARK2N, ADAD2, SLC35D3, PDE4D, LIPF, R3HCC1, SERPINI2, FSIP1, KLF16, H4C16
Column: NIHMS629713-supplement-Supllementary_information_2.xlsx-S_Table_6-Copy_Number-Unnamed_173
Caption: matched normal material from 230 previously untreated lung adenocarcinoma patients who provided informed consent (**Supplementary Table 1**)

Genes (43): TM4SF19, TNFAIP8L2-SCNM1, RHOV, UBE4B, MMD, UBASH3B, ERRFI1, CRPPA, RNF170, GNPDA2, RBM25, PIK3CA, OCIAD2, PDE6A, ZC3H12D, CCBE1, PRAM1, TREX1, CLEC1A, LYSMD1, TCERG1, APPBP2, FBXW8, FAM216A, ZC3H12C, CWC27, CNOT9, PRSS55, ZFP1, ZMYND15, CPSF2, ERP27, VTCN1, STMN1, HIBCH, WNK2, AFG2B, TOMM5, BCL2L14, GCNT4, EIF3A, PBXIP1, BACC1
Column: NIHMS629713-supplement-Supllementary_information_2.xlsx-S_Table_6-Copy_Number-Unnamed_174
Caption: matched normal material from 230 previously untreated lung adenocarcinoma patients who provided informed consent (**Supplementary Table 1**)

Genes (44): ADIPOR2, LCK, ST6GALNAC2, ECT2L, ZFP3, AEBP2, S100A14, SOX7, ALKBH7, VIPAS39, HNRNPA0, DIXDC1, SCARA5, DENND2D, PDGFRB, ADAMTS18, HRNR, C1RL, SCN11A, GLB1L2, KCNK10, APBB3, C8orf74, CPEB2, HSPB8, LRRFIP1, CHAC1, PIK3CB, WNT4, RPL39L, PRR16, OXCT1, GBF1, ZNF681, OR4M2, CBLN2, GNPDA2, SECISBP2, UBR1, WBP2, CAMKK1, MAD2L2, HCFC2, KIF3A
Column: NIHMS629713-supplement-Supllementary_information_2.xlsx-S_Table_6-Copy_Number-Unnamed_175
Caption: matched normal material from 230 previously untreated lung adenocarcinoma patients who provided informed consent (**Supplementary Table 1**)

Genes (43): RERGL, EVC2, LGI3, DNAJC19, PAM, TUSC2, NUP43, ZNF569, SIKE1, SLC2A14, CDCA4, ZNF414, CPEB2, MICU3, PLCD1, FLG2, ZC3H12C, FBXO42, FAM167A, SLC25A52, SMOC1, LEPR, PATL2, PFDN1, NRP1, GGT6, HCAR1, DCAF10, ERGIC2, SYCP3, GATAD2B, ADAMTS6, ICE2, SMN1, CCNO, COMMD10, CNPPD1, STK17B, RPAIN, CDC42EP4, PDPN, ESAM, IGF2BP1
Column: NIHMS629713-supplement-Supllementary_information_2.xlsx-S_Table_6-Copy_Number-Unnamed_176
Caption: matched normal material from 230 previously untreated lung adenocarcinoma patients who provided informed consent (**Supplementary Table 1**)

Genes (41): TMEM107, ZNF570, GLB1L2, CHST11, RAET1G, NBPF9, DEFB105A, NRDE2, NSA2, PLD1, GPR55, LDB1, PACRGL, STK36, MOAP1, PGGT1B, PCDH1, KATNBL1, GNA13, DOT1L, OTOL1, FDXACB1, PLBD1, SPNS2, POLK, A2ML1, RHOBTB3, DSG4, LPCAT4, SLC35G5, KHDRBS1, UTP20, RNF186, TRIM45, TWF2, TUT7, TACSTD2, KLRF1, EVC2, CGN, FSCN2
Column: NIHMS629713-supplement-Supllementary_information_2.xlsx-S_Table_6-Copy_Number-Unnamed_177
Caption: matched normal material from 230 previously untreated lung adenocarcinoma patients who provided informed consent (**Supplementary Table 1**)

Genes (38): SCARA5, PIK3R1, MAGOH, TRIP12, FAM131A, GPN2, ZNF687, OTOP1, NAA38, FBN3, PLOD2, VANGL1, C11orf52, PPHLN1, ELL2, WDR81, RAPGEF6, FST, ZNF567, ATG2B, SEPTIN9, GALNT12, GMEB1, PACRGL, KIF3A, MRPL42, TRAK1, H2BC18, SLTM, NOL11, PYROXD1, ESAM, PCDHGC3, GALNT9, SGPL1, PLA2G4F, LDHD, DEFB106A
Column: NIHMS629713-supplement-Supllementary_information_2.xlsx-S_Table_6-Copy_Number-Unnamed_178
Caption: matched normal material from 230 previously untreated lung adenocarcinoma patients who provided informed consent (**Supplementary Table 1**)

Genes (44): GPR61, TANC2, WBP11, ICOS, DNAH2, ZDHHC19, CENPP, WASHC3, PITX1, IRF2BPL, HCN3, MATN1, PLS1, LRRC57, FCSK, ALKBH8, DHX30, KPRP, KISS1R, C12orf60, ADAMTS6, GTF3C3, NFXL1, ANKRD29, VPS26B, DEFB107A, USP17L2, OTOP1, ATP8B4, ERAP1, NEURL4, PCSK1, IFT81, POLR3G, CNTNAP3, NUDC, FBLIM1, ZNF383, SUMO4, BTRC, CD300C, SV2C, UBR7, NANOG
Column: NIHMS629713-supplement-Supllementary_information_2.xlsx-S_Table_6-Copy_Number-Unnamed_179
Caption: matched normal material from 230 previously untreated lung adenocarcinoma patients who provided informed consent (**Supplementary Table 1**)

Genes (41): RHOBTB3, GMPPA, RTN4RL1, CREB3L3, CBX1, PLK2, CH25H, LRRC15, TM7SF3, NUTM1, PDE4D, PHAX, MFAP2, PPIG, PRUNE1, WDR76, SACM1L, EXD2, INF2, NAT9, CLEC12A, REG4, MLKL, CEP83, SVEP1, CCDC59, C18orf54, SPX, LCE6A, MED18, PLSCR1, NIPAL1, ZNF594, GLB1L3, FDXACB1, IDNK, ARHGAP26, MASP2, NFXL1, C6orf120, TM2D2
Column: NIHMS629713-supplement-Supllementary_information_2.xlsx-S_Table_6-Copy_Number-Unnamed_180
Caption: matched normal material from 230 previously untreated lung adenocarcinoma patients who provided informed consent (**Supplementary Table 1**)

Genes (40): HDGFL2, IQGAP2, POMK, MOV10, SCAP, TIRAP, POLR3GL, PITPNC1, PLXNA1, HES7, DUSP16, FAM43A, C11orf52, RAB40B, PELO, FAM216A, DEFB130A, TMEM62, SRSF10, RMI1, SLC40A1, SAMD5, ELL2, EID2, KCTD11, SLCO1C1, SEMA4A, NIPAL1, LRRC72, ZNF778, SLC66A1, PKD2L1, VRTN, FSTL4, BCL11B, ECEL1, H4C15, PDE6A, SHISA3, GPN3
Column: NIHMS629713-supplement-Supllementary_information_2.xlsx-S_Table_6-Copy_Number-Unnamed_181
Caption: matched normal material from 230 previously untreated lung adenocarcinoma patients who provided informed consent (**Supplementary Table 1**)

Genes (44): TRPM3, BTAF1, VPS26B, GLTP, SLC38A2, SEMA6D, ZNF780B, SMARCAL1, ACSF3, LMNB2, SHISA3, TLK2, CASZ1, CLEC4C, MRPL9, PLXNB1, MPL, ZNF595, NARF, PRR9, WNT5B, UTS2, POU4F3, NUGGC, PROK1, GINS4, HCFC2, SV2C, OTUB2, EIF4E2, PDGFRB, USP17L2, SYNJ2BP, ABHD3, DHX29, SPATA22, MRPS27, SEC24A, IYD, TRPV3, TMEM207, C1QTNF5, SLC24A5, NEIL2
Column: NIHMS629713-supplement-Supllementary_information_2.xlsx-S_Table_6-Copy_Number-Unnamed_182
Caption: matched normal material from 230 previously untreated lung adenocarcinoma patients who provided informed consent (**Supplementary Table 1**)

Genes (37): SF3A3, PAPSS2, ZNF384, SYCP3, FBXO15, OR4D1, GKAP1, PSRC1, KAT7, EXOSC7, RAX2, ZFYVE21, XKR5, SLC16A11, ANO7, TXNDC17, PLEKHA5, INTS3, ZNF595, GOLGA8B, PFDN1, GLB1L3, HOOK3, LGI4, CIRSR, TRNAU1AP, PANX3, SLC39A9, PPIC, PPIAL4G, APOLD1, POLR2H, MSH4, SPG11, ARHGAP26, RTP1, MRPS30
Column: NIHMS629713-supplement-Supllementary_information_2.xlsx-S_Table_6-Copy_Number-Unnamed_183
Caption: matched normal material from 230 previously untreated lung adenocarcinoma patients who provided informed consent (**Supplementary Table 1**)

Genes (36): CRYBG2, PLPP5, POU1F1, TTC14, PRLH, JAKMIP1, PDZRN3, PGGT1B, MANSC1, ELL3, CHST11, TMEM88, POLG2, FSTL4, TIRAP, RER1, ARL6IP4, PPIAL4D, ZBTB7C, CACNG5, TTLL4, APOA5, MTF1, GSG1, OR4N4, EIF2AK4, RBAK-RBAKDN, PPP2CA, INA, SCNM1, FBXO39, ISCA1, PPIP5K2, SYNE4, DDX4, BRD8
Column: NIHMS629713-supplement-Supllementary_information_2.xlsx-S_Table_6-Copy_Number-Unnamed_184
Caption: matched normal material from 230 previously untreated lung adenocarcinoma patients who provided informed consent (**Supplementary Table 1**)

Genes (40): XKR6, MRPS27, TMEM45B, SGTB, MAK16, C8orf58, FLVCR2, WDR25, RCAN3, KLB, PIANP, TAOK3, ZNF484, CACNG4, SAT2, SLC16A13, TMEM51, TIPE2, BZW1, JAKMIP1, MTHFR, PDLIM1, PPP2R2B, ACSL6, PPARG, TAPBPL, GALNT9, C1QTNF5, THAP4, PPM1L, PIK3R1, POLR2M, CDCA3, NXPH3, CLASP2, SKA1, ZNF540, STRIP1, MPND, HNRNPA0
Column: NIHMS629713-supplement-Supllementary_information_2.xlsx-S_Table_6-Copy_Number-Unnamed_185
Caption: matched normal material from 230 previously untreated lung adenocarcinoma patients who provided informed consent (**Supplementary Table 1**)

Genes (41): ZNF675, NUGGC, SNF8, RHNO1, TSLIG3B, NIPA2, SMC3, GTF2H5, WASHC3, POU2AF3, HDAC4, FSD1L, PPP1R2, CFAP53, PRKAA1, ANKMY1, KLB, PITX1, MUTYH, SMN1, ARL15, SYNE3, JADE2, SAP30BP, SMYD4, FAM53A, RAD54L2, ATCAY, PANX3, C1orf54, GPATCH2L, POP5, POFUT3, SPATA31C1, SPEM2, ZNF697, NUDT7, XKR8, WDR49, DEFB135, SLC38A4
Column: NIHMS629713-supplement-Supllementary_information_2.xlsx-S_Table_6-Copy_Number-Unnamed_186
Caption: matched normal material from 230 previously untreated lung adenocarcinoma patients who provided informed consent (**Supplementary Table 1**)

Genes (37): MIDN, CEP78, CD300A, NRIP2, TRMT44, PPIP5K2, LRRC34, GULP1, ZC2HC1C, SPNS3, MAGOHB, DOK6, ARHGEF10L, ZNF585A, CEP83, FAM86B1, PPP4R3A, PIH1D2, PPP2R3A, MYCL, PLA2G4D, CKMT1A, NT5C, COXFA4L3, NEURL1, FRMD4B, DEFB136, FARP2, PAQR6, MAPK9, ANAPC5, PPWD1, TAS2R43, FAM53A, CNTROB, APOA5, ZCCHC10
Column: NIHMS629713-supplement-Supllementary_information_2.xlsx-S_Table_6-Copy_Number-Unnamed_187
Caption: matched normal material from 230 previously untreated lung adenocarcinoma patients who provided informed consent (**Supplementary Table 1**)

Genes (42): TMEM256, ESM1, BTBD7, ADGRA3, PRLR, BUB3, PADI2, MB21D2, GPN3, SRGAP2B, TMC6, DEFB134, SCLY, NASP, SERINC4, TAS2R31, CDR2L, TRIM46, RIOX1, HENMT1, VPS13D, GIN1, DEFB103A, MICU3, STAB1, RNF152, CLEC18C, TRMT44, ACSL6, TLK1, CDIN1, NXPE1, ANAPC7, RBP5, TMEM45B, PRKAR2A, DPP9, ERI1, ZCCHC7, HARS2, GGN, FAM90A1
Column: NIHMS629713-supplement-Supllementary_information_2.xlsx-S_Table_6-Copy_Number-Unnamed_188
Caption: matched normal material from 230 previously untreated lung adenocarcinoma patients who provided informed consent (**Supplementary Table 1**)

Genes (42): TDP1, DDX42, POU4F3, OR4F21, PROP1, NXPE2, TAS2R46, MRPS7, TARS2, DDX21, MACO1, GOLGA6L1, TRIAP1, CLMN, NOP58, LYPLA2, FARSB, SNAI3, AGGF1, R3HDM4, RESF1, OTP, POU2AF3, KIF3A, LONRF1, SPPL2A, ADGRA3, PRKCD, CCDC77, GLTP, ZBTB49, ANKRD20A1, JADE2, CYB5D1, BCL6B, XXYLT1, C15orf62, NUTM2G, THAP8, GPD1L, PPIAL4A, NBL1
Column: NIHMS629713-supplement-Supllementary_information_2.xlsx-S_Table_6-Copy_Number-Unnamed_189
Caption: matched normal material from 230 previously untreated lung adenocarcinoma patients who provided informed consent (**Supplementary Table 1**)

Genes (39): PPWD1, ASB1, GOLGA8G, QNG1, COX7B2, FLAD1, ZBTB49, CAMK2N1, U2AF1L4, MBOAT4, PIH1D2, UTP18, LGI1, ZNF839, ABCB6, CIBAR2, PARK7, CATSPERB, ZNF652, ZFYVE19, PTGER4, OVCA2, NT5DC3, TMEM259, JAML, SCARA5, WDR41, CHMP7, ACRBP, OLFM3, NDUFS5, PRKCI, ZNF396, TAS2R30, PLEKHG6, NBEAL2, PPIC, SSBP2, ADAMTS6
Column: NIHMS629713-supplement-Supllementary_information_2.xlsx-S_Table_6-Copy_Number-Unnamed_190
Caption: matched normal material from 230 previously untreated lung adenocarcinoma patients who provided informed consent (**Supplementary Table 1**)

Genes (43): KCTD1, FAM86B2, HARS2, COX7B2, TASOR, NXPE1, SPSB2, ATXN1L, ZC3H14, VMO1, PHGR1, NOLC1, PPP2CA, CGNL1, RP1L1, CAB39, RNFT1, SNX27, ASAP3, FOXB2, TPGS1, IFNL2, DNAI7, CCDC50, GPHRA, USP43, BHMT2, CARD19, ARL6IP4, TRIM36, PPM1E, RAD1, ZNF721, SPATA7, ARPC2, CTRC, VPS29, PROS1, RHOBTB3, TAS2R19, MAB21L3, NFIA, POGLUT3
Column: NIHMS629713-supplement-Supllementary_information_2.xlsx-S_Table_6-Copy_Number-Unnamed_191
Caption: matched normal material from 230 previously untreated lung adenocarcinoma patients who provided informed consent (**Supplementary Table 1**)

Genes (39): YLPM1, TNFAIP8, H3C14, ACOT7, RIN3, ZNF721, KRABD2, LAYN, PPIAL4C, NFYC, FRMD5, PURA, DLG5, JPT1, PYDC2, MASP1, PKD1L3, PPP2R2B, FAM90A7, DYNAP, SMIM19, IFNL3, ARSG, ANP32E, NXPE2, OTP, SLC10A4, KLHL18, PRKAG3, TAS2R20, TAOK3, ARL4C, CRB3, CCDC91, TPCN1, PNRC2, ELL2, CRACR2A, RIOK2
Column: NIHMS629713-supplement-Supllementary_information_2.xlsx-S_Table_6-Copy_Number-Unnamed_192
Caption: matched normal material from 230 previously untreated lung adenocarcinoma patients who provided informed consent (**Supplementary Table 1**)

Genes (39): PIGV, SMIM14, DISP2, SLC44A3, PGAP4, STYK1, PCDHGA12, TTC36, FAM90A8, NGF, SLC10A4, GSTO1, TUBD1, HORMAD1, ZNF705D, LARS2, CLEC18A, REEP6, RAD17, SSH1, SLC43A2, DNAJC8, PPIL3, DEPDC1B, TAS2R50, IFNL1, SSBP2, JAML, BOD1L2, H3C13, PSMD2, CLDN23, PRKAA1, DGLUCY, KCNK13, POP5, ABI2, SV2C, RERG
Column: NIHMS629713-supplement-Supllementary_information_2.xlsx-S_Table_6-Copy_Number-Unnamed_193
Caption: matched normal material from 230 previously untreated lung adenocarcinoma patients who provided informed consent (**Supplementary Table 1**)

Genes (40): FSTL4, DHRS9, NBPF1, BHMT2, ETNK1, SMIM14, CWF19L2, PEX11G, RUMY2, CLSTN1, CCDC177, ANAPC5, FAM90A18, BDP1, PTH1R, MAPK9, RARS1, CHST3, ASNSD1, LRRTM2, PATE1, TAPT1, ZNF780A, SLC71A2, ATXN7L2, USP17L2, SPTSSB, GOT1L1, GGA3, PLCZ1, SLC13A5, DCXR, BBOF1, CTU2, RHOF, POLR3GL, CYB5D2, NHLH2, CHRFAM7A, RYBP
Column: NIHMS629713-supplement-Supllementary_information_2.xlsx-S_Table_6-Copy_Number-Unnamed_194
Caption: matched normal material from 230 previously untreated lung adenocarcinoma patients who provided informed consent (**Supplementary Table 1**)

Genes (37): BAG3, TMEM102, RNF168, FAM90A9, PRLR, HINT2, PTPRG, CD163L1, TACO1, SIGLEC15, GPRC5D, TMEM121, NECAP2, VSIG10, TNFAIP8, VPS37A, PABPN1L, CFAP276, TAPT1, RASA1, POGLUT3, C14orf132, CALCRL, AKR7A3, ANAPC7, TMEM79, MRPS27, UGT1A10, FAM169A, BACC1, JMJD6, C11orf65, H2AC19, IZUMO4, NOTCH2, ERBIN, XKR5
Column: NIHMS629713-supplement-Supllementary_information_2.xlsx-S_Table_6-Copy_Number-Unnamed_195
Caption: matched normal material from 230 previously untreated lung adenocarcinoma patients who provided informed consent (**Supplementary Table 1**)

Genes (36): PCDHGA12, DDX24, PTX3, SCAMP4, MRPL27, FEM1C, FBXL2, CACNA2D4, PCDHB5, NKX2-6, SPEN, LRRC39, SCGB2B2, NPPA, KIF21A, RASGRF2, VPS26A, TRIAP1, LCORL, RCC2, ARHGEF39, TESC, PROP1, UGT1A8, RAMP1, ADAMTS15, LCE3D, FAM90A10, RUMY4, PTGR3, TRARG1, EXOC7, LAYN, AMN, ZFP3, DHX36
Column: NIHMS629713-supplement-Supllementary_information_2.xlsx-S_Table_6-Copy_Number-Unnamed_196
Caption: matched normal material from 230 previously untreated lung adenocarcinoma patients who provided informed consent (**Supplementary Table 1**)

Genes (36): CLEC9A, UGT1A7, PARPBP, SLIRP, PPIP5K2, LCORL, GGT6, LRRTM2, ABHD14A, CAPZA3, ABCA6, SPEG, WDR62, ADAT3, C5orf15, ADCK1, AOPEP, HTR3C, SGCZ, SMIM21, MTFR1L, ZNF718, TTC36, NT5DC3, MINPP1, POTEB, RPL37, AQP10, LIX1L, PTGER4, NPPB, MPZL3, KDM1A, AMZ2, FAR2, ARHGAP11B
Column: NIHMS629713-supplement-Supllementary_information_2.xlsx-S_Table_6-Copy_Number-Unnamed_197
Caption: matched normal material from 230 previously untreated lung adenocarcinoma patients who provided informed consent (**Supplementary Table 1**)

Genes (37): NRAS, ZFP82, VPS29, GPAT4, DNAL1, DPH6, SLC6A15, CTNNBIP1, ZNF718, RAD1, ZNF554, KIF20B, ALG2, ABCA5, FAM169A, INTS13, LIPH, POC1A, NUGGC, KLHL3, CLEC6A, LANCL1, PATE1, RAB5A, RPS14, TMEM63C, CFAP184, ACSL6, FMN1, CDC42SE2, ANAPC11, DEFB107B, TMEM95, WDTC1, UGT1A6, SPNS2, PYGO2
Column: NIHMS629713-supplement-Supllementary_information_2.xlsx-S_Table_6-Copy_Number-Unnamed_198
Caption: matched normal material from 230 previously untreated lung adenocarcinoma patients who provided informed consent (**Supplementary Table 1**)

Genes (39): HMSD, EVI5L, PCDHB5, NMUR1, UGT1A5, SMTNL2, DEFB104B, RPS6KL1, NRDC, CLMB, DRAM2, HYLS1, WDR81, C12orf57, RAF1, CNOT10, RIC8B, C11orf65, JADE2, RPS23, NBPF11, UNC5D, KCTD2, RSRP1, ATF7IP, CCDC32, SEC24C, PURA, TMEM242, EMC1, NLN, TPCN1, FGD3, NUP210L, SIRT7, HTR3D, CFAP184, RHOJ, BOD1L1
Column: NIHMS629713-supplement-Supllementary_information_2.xlsx-S_Table_6-Copy_Number-Unnamed_199
Caption: matched normal material from 230 previously untreated lung adenocarcinoma patients who provided informed consent (**Supplementary Table 1**)

Genes (38): MSANTD3, YBX1, RAD17, CIMAP3, IFI27L2, SPATA31A1, DEFB103A, CLEC4D, H2AJ, SSH1, RPL22L1, MEX3A, KNSTRN, DEFB106B, TMEM158, SH3PXD2A, GPHRB, MMD, DNAH2, APPL2, BORCS5, GRIN3B, CTRB2, DCAF4L1, ADAMTS15, GALNT16, TMEM218, RAP2B, AGTRAP, KLHL41, MRPS23, PPWD1, BOD1L1, LETM2, UGT1A9, SELENOP, KIF1B, ZNF608
Column: NIHMS629713-supplement-Supllementary_information_2.xlsx-S_Table_6-Copy_Number-Unnamed_200
Caption: matched normal material from 230 previously untreated lung adenocarcinoma patients who provided informed consent (**Supplementary Table 1**)

Genes (40): ZNF875, DEFB105B, OR4F21, SLC51A, KLHL3, SEMA6A, PTRH2, DCAF4L1, FAM53B, RARB, RFLNB, MRPL54, FOXJ2, SBNO1, HARS2, PITHD1, BMF, PLEKHH1, GOLGA6L6, SLC25A51, NCDN, SPATA31A7, SGCD, RARS1, UBE2E3, SETD3, CLEC18B, NDUFAF3, RHOF, RTN4RL1, HGSNAT, SLC37A2, ROR1, C1orf162, TMEM52B, WBP2, MPZL3, GLMP, UGT1A4, NBPF15
Column: NIHMS629713-supplement-Supllementary_information_2.xlsx-S_Table_6-Copy_Number-Unnamed_201
Caption: matched normal material from 230 previously untreated lung adenocarcinoma patients who provided informed consent (**Supplementary Table 1**)

Genes (34): RARRES1, GPRIN2, MYRIP, TMEM8B, DRAM1, SHF, ITFG2, SKP1, CPLX4, VSIG10, PGLYRP3, PLEKHM2, STK25, OPRD1, LRG1, MAN1C1, ARRDC3, SYT6, RASA1, OR8B12, TRMT5, COA8, UGT1A1, ACSM4, C8orf58, CDC42EP4, SPEM1, OTP, FBXO45, DEFB104A, LUC7L3, ZNF181, CFAP52, H4C16
Column: NIHMS629713-supplement-Supllementary_information_2.xlsx-S_Table_6-Copy_Number-Unnamed_202
Caption: matched normal material from 230 previously untreated lung adenocarcinoma patients who provided informed consent (**Supplementary Table 1**)

Genes (36): ORC1, TAS2R42, ZSWIM6, PALM2AKAP2, RASA2, MTX2, HYLS1, DUOXA1, PKD2L2, NIPAL3, TLCD4, SKP2, SLK, UGT1A3, HHIPL1, DOK7, UNC79, DEFB135, SVOP, ZNF260, ACER1, CCDC42, PPIAL4F, ERP27, CCDC178, LMO3, OTUD3, PTPN23, TESC, GLTPD2, MUC20, SDK2, MTREX, OR8G5, FSCN2, RASGRF2
Column: NIHMS629713-supplement-Supllementary_information_2.xlsx-S_Table_6-Copy_Number-Unnamed_203
Caption: matched normal material from 230 previously untreated lung adenocarcinoma patients who provided informed consent (**Supplementary Table 1**)

Genes (39): RBP1, ATP9B, SSBP2, RPL37, DEFB136, SENP5, THEM4, DOK7, ZNG1F, STAB2, FEV, BEGAIN, ANKRA2, FAM20A, CHMP2B, NBPF4, AEBP2, KAZN, NOL11, OR10G8, TMEM218, FAM90A7, PARPBP, DPPA3, GON7, PIK3R6, SELENON, CCDC9B, MICOS13, CMAS, PABIR1, OVGP1, UQCRQ, PRAG1, SLC1A3, NCKAP1, ZNF546, INCA1, BMS1
Column: NIHMS629713-supplement-Supllementary_information_2.xlsx-S_Table_6-Copy_Number-Unnamed_204
Caption: matched normal material from 230 previously untreated lung adenocarcinoma patients who provided informed consent (**Supplementary Table 1**)

Genes (38): RBP2, OR10G9, MFSD6, AFF4, SLC37A2, PAFAH2, NANOGNB, SPATA31C2, SLC2A14, STON2, PRMT8, GABPB2, COPS8, MCCC2, FAM90A8, GRIN3A, SCIMP, DNAH1, DISP3, SLC6A15, PPIAL4E, RPS14, HJV, MBTD1, MBD3L2, DEFB134, RNF212, CAMTA1, VSTM2B, PEBP4, VEZT, PPP4R4, SPOCK2, BHMT2, SLC6A7, ODF4, TANC2, LDHAL6B
Column: NIHMS629713-supplement-Supllementary_information_2.xlsx-S_Table_6-Copy_Number-Unnamed_205
Caption: matched normal material from 230 previously untreated lung adenocarcinoma patients who provided informed consent (**Supplementary Table 1**)

Genes (37): DNAJC16, YIPF7, PKD2L2, ZNF518A, RFC4, CIPC, SPATA31A1, BCAS3, TNFAIP8, RPS23, EPB41L4A, OR10S1, OR4M2, KIF17, NAT9, ZNF410, C17orf100, SLC27A6, KCTD11, CDCA2, TRAPPC5, PRDX1, TCHHL1, FAM90A18, RNF212, OR8B12, TMC1, RAPGEF4, A2ML1, INO80D, BMAL2, CHST14, RIC8B, ANKRD35, HIGD1A, SLC12A2, ZNF850
Column: NIHMS629713-supplement-Supllementary_information_2.xlsx-S_Table_6-Copy_Number-Unnamed_206
Caption: matched normal material from 230 previously untreated lung adenocarcinoma patients who provided informed consent (**Supplementary Table 1**)

Genes (37): KPLCE, PAX7, CLEC2A, RHOBTB1, APPL2, PID1, SNX24, OR6T1, CENPK, FAM90A9, MFSD6L, PARP11, ESCO2, FRYL, MBOAT4, GRHL3, UQCRQ, SLC38A12, YIPF7, PCP2, ZCCHC8, OR8G5, CAPN10, RPTN, UBR4, PAPLN, GOLM2, NCCRP1, SLC34A1, LRIG1, RHO, PITPNC1, CARNMT1, NGB, NAALADL2, SDHA, SLC30A7
Column: NIHMS629713-supplement-Supllementary_information_2.xlsx-S_Table_6-Copy_Number-Unnamed_207
Caption: matched normal material from 230 previously untreated lung adenocarcinoma patients who provided informed consent (**Supplementary Table 1**)

Genes (37): ANO2, SHC4, PCDHGA12, SYCN, RBM25, SUSD5, C12orf60, LIAT1, C9orf57, TUBGCP5, FAM181A, DCLRE1A, FRYL, FAM90A10, NARF, PCDHB1, PDE4B, ATG16L1, RNF43, OR4D5, IL22RA1, OR10G8, ATP13A2, SP140, SBNO1, ERAP2, CLEC12B, FBXO16, TDRD10, TRPV3, DYNLT2B, AFF4, SCYL2, SELENOP, DEFB109B, SLC22A4, TMIGD2
Column: NIHMS629713-supplement-Supllementary_information_2.xlsx-S_Table_6-Copy_Number-Unnamed_208
Caption: matched normal material from 230 previously untreated lung adenocarcinoma patients who provided informed consent (**Supplementary Table 1**)

Genes (35): IKZF2, TBCEL, SLC16A11, DENND2C, LRRTM2, OR4D1, CTXN2, MED11, DRAM1, MKS1, PDZK1, FOXD4L6, SMCO1, VIPAS39, SHE, DIMT1, ARHGEF28, DMGDH, ERC2, LEUTX, ANKZF1, OR10G9, C9orf85, BTBD6, POLR3B, MIIP, TGM7, FBXL14, SGCD, TIPE1, HSBP1L1, SLC22A5, FRAT1, TARDBP, FERRY3
Column: NIHMS629713-supplement-Supllementary_information_2.xlsx-S_Table_6-Copy_Number-Unnamed_209
Caption: matched normal material from 230 previously untreated lung adenocarcinoma patients who provided informed consent (**Supplementary Table 1**)

Genes (36): PEX10, TNFSF12-TNFSF13, EFCAB11, FAM169A, TLCD5, CFAP95, NBPF10, SLIT3, FBXO39, TMED7, CACNG5, APPL1, PLPPR5, FOXD4L5, ROBO1, OR10S1, TIGAR, CHFR, DEFB107B, PPIF, SVOP, FAM90A14, FBXL17, SMOC1, CELA2A, SELENOV, CELA3B, ZNF57, CLEC12A, USP40, COBLL1, SKP1, CATSPER2, H3C14, SLC27A6, ANKRD40CL
Column: NIHMS629713-supplement-Supllementary_information_2.xlsx-S_Table_6-Copy_Number-Unnamed_210
Caption: matched normal material from 230 previously untreated lung adenocarcinoma patients who provided informed consent (**Supplementary Table 1**)

Paper: PMC4231481 (part 5 of 10)
